Paper: PMC9889090
Source: Rummagene, which extracts columns of genes from supplementary tables. Genes are given as human symbols even where the study used another organism, and not in the table's order.

Column: elife-83077-supp4.xlsx-Putative_interaction_partners-Gene_name
Caption: values, error bars indicate the SD across three independent experiments. See raw data in **Supplementary file 4**  H3K9me3 ChIP-qPCR raw and normalized data from sgCtrl and sgT-REX17 day 5 endoderm cells.Raw data of Log10 (ECAD/NCAD) signal ratios and respective quantification from day 5 sgCtrl and sgT-REX17 endoderm cells. Raw data of VIMENTIN signal and respective quantification from sgCtrl and sgT-REX17 undifferentiated iPSCs and day 5 endoderm cells. Raw data of PDX1 signal and respective quantification from day 9 sgCtrl and sgT-REX17 pancreatic progenitor cells. List of putative T-REX17 interaction partners as measured in the RNA-pulldown followed by mass spectrometry
Genes (239): ACAT2 ACLY ACTB ACTBL2 ACTG1 AFDN AHCY ALDH1L1 ALDH9A1 ALDOA ALDOB ANXA1 ANXA2 APEX1 APOD ARCN1 ARG1 ASL ATP5F1A ATP5F1B AZGP1 CAD CALD1 CALML3 CALML5 CAPZA2 CASP14 CAT CCT3 CCT4 CCT6A CCT8 CFL1 CKB CLTC CRABP1 CRNN CRYZL1 CSTA DBI DBN1 DCD DHX9 DSC1 DSG1 DSP DYNC1H1 EEF1B2 EEF1D EEF1G EEF2 EIF2S1 EIF3I EIF4A1 EIF4A3 ENO1 ENO2 ERCC6L2 EXOC3L2 FABP5 FARSA FASN FLNA FLNB FSCN1 FUBP1 G3BP2 GAPDH GNMT GOT2 H1-0 H1-2 H1-5 H4C1 HMGA1 HMGA2 HNRNPA1 HNRNPA2B1 HNRNPC HNRNPD HNRNPK HNRNPM HNRNPU HSD17B10 HSD17B4 HSP90AB1 HSP90B1 HSPA1L HSPA4 HSPA5 HSPA8 HSPA9 HSPD1 HTRA2 IDH1 IGF2BP1 ILF2 ILF3 JUP KCNB1 KLHL7 KPNA2 KPRP KRT18 KRT6B L1TD1 LASP1 LCN1 LDHB LGALS7 LIN28A LMNB1 LRPPRC LYZ MAGEE1 MARCKSL1 MAT1A MCM2 MCM3 MCM4 MDH1 MDH2 MSN MTHFD1 MYH9 NACA NCCRP1 NDNF NONO NPM1 NPM3 NUCLEOLIN P4HB PA2G4 PABPN1 PAICS PARP1 PCDHGC3 PCNX2 PDIA3 PGD PHB2 PHGDH PKD2L1 PKM PPIA PRAME PRDX1 PRDX2 PRDX3 PRH1 PRKDC PSMB6 PSME3 PTMA PYCR1 RACK1 RAN RBBP4 RCC2 RGN RPL11 RPL13 RPL14 RPL15 RPL18 RPL18A RPL22 RPL23A RPL24 RPL27 RPL29 RPL3 RPL31 RPL35 RPL4 RPL5 RPL6 RPL7 RPL7A RPL8 RPLP0 RPLP2 RPS11 RPS12 RPS13 RPS14 RPS18 RPS20 RPS27 RPS3 RPS3A RPS5 RPS6 RPS7 RPS8 RPSA RRBP1 RUVBL2 S100A8 S100A9 SBSN SELENBP1 SERBP1 SERPINB12 SERPINB9 SERPINH1 SF3B4 SFN SFPQ SLTM SND1 SPTBN1 SUGT1 SUPT16H TCP1 TGM1 TGM3 TIMM8B TKFC TKT TLN1 TMPO TPM3 TPM4 TRIM28 TUBB2A TUBB2B VARS1 VCL WDR1 XRCC6 YBX1 YWHAB YWHAE YWHAG YWHAQ YWHAZ ZBED8L

Column: elife-83077-supp2.xlsx-Day_5_DEG_EN-gene_name
Caption: been performed. The complete lists of TPMs and differentially expressed genes are provided in **Supplementary file 2**  RNAseq data set with TPM values from undifferentiated (iPSC), day 3 and day 5 endoderm differentiated sgCtrl and sgT-REX17 CRISPRi cells. Differential gene expression analysis of RNAseq data between sgCtrl and sgT-REX17 from respective days of endoderm differentiated cells. RNAseq data sets with TPM values from day 9 pancreatic precursor (PP) differentiated sgCtrl and sgT-REX17 CRISPRi cells. Differential gene expression analysis of RNAseq data between sgCtrl and sgT-REX17 from respective days of pancreatic precursor differentiation
Genes (2230): A1CF ABCA1 ABCA4 ABCA5 ABCB4 ABCC2 ABCC4 ABCC6 ABCG1 ABCG2 ABHD11 ABHD12B ABHD14A ABO ABRACL ACBD7 ACE ACE2 ACKR3 ACOX2 ACOX3 ACP3 ACP5 ACSBG1 ACSL1 ACSL6 ACSM3 ACSM4 ACTA1 ACTA2 ACTC1 ACTG2 ACY3 ACYP2 ADAM11 ADAM19 ADAM28 ADAM8 ADAMTS12 ADAMTS15 ADAMTS16 ADAMTS17 ADAMTS18 ADAMTS2 ADAMTS20 ADAMTS3 ADAMTS5 ADAMTS6 ADAMTS8 ADAMTSL5 ADAP2 ADCY9 ADD2 ADGRA1 ADGRA2 ADGRD1 ADGRE2 ADGRF4 ADGRG1 ADGRG2 ADGRG6 ADGRL3 ADGRL4 ADM ADORA1 ADORA2A ADPRHL1 ADRA1B ADRA2A ADRA2B ADRA2C ADTRP AFAP1L1 AFF3 AFP AGAP2 AGMAT AGT AHNAK2 AIFM3 AJAP1 AJM1 AK4 AKAP1 AKAP19 AKNAD1 AKR1B10 AKR1D1 ALAS2 ALDH1A1 ALDH1A3 ALDH1L1 ALDH1L2 ALDH3A2 ALG1L2 ALKAL2 ALOX12B ALOX15 ALOX5 ALPK1 ALPK2 AMBN AMBP AMDHD1 AMER3 AMHR2 AMN AMOT AMOTL1 ANG ANGPT1 ANGPT2 ANGPTL2 ANK1 ANKH ANKRD1 ANKRD13B ANKRD18A ANKRD20A1 ANKRD45 ANKS1B ANKS4B ANO1 ANOS1 ANXA1 ANXA2 ANXA3 ANXA4 ANXA9 AOC1 AOX1 AP1S3 APBA1 APCDD1L APLN APLNR APOA1 APOA2 APOA4 APOB APOBEC3B APOL3 APOM AQP3 AQP4 ARHGAP20 ARHGAP24 ARHGAP31 ARHGAP36 ARHGAP6 ARHGAP8 ARHGDIG ARHGEF28 ARID5B ARL13B ARL4D ARL9 ARMC3 ARRDC4 ARSG ART3 ASB5 ASB9 ASCL5 ASGR2 ASIC1 ASNS ASPG ASXL3 ATCAY ATF3 ATG16L2 ATOH1 ATOH7 ATOH8 ATP10B ATP10D ATP12A ATP13A4 ATP1A2 ATP1A3 ATP1A4 ATP2C2 ATP6V1B1 ATP6V1G3 ATP8A1 ATP8A2 ATP8B1 ATP8B3 AZGP1 AZU1 B3GALT1 B3GNT4 B3GNT8 B9D2 BAG2 BAIAP3 BATF3 BCL11A BCL2L14 BCL6 BCO1 BDKRB1 BDKRB2 BDNF BEND6 BEST1 BEST2 BHLHE22 BHLHE40 BHLHE41 BHMT BICD1 BMAL1 BMP2 BMP2K BMP5 BMP6 BMP7 BMP8A BMPER BNC2 BPNT2 BRDT BRSK2 BST2 BTBD19 BTG2 BTK C10orf95 C13orf42 C1QL3 C1QTNF1 C1QTNF12 C1QTNF3 C1QTNF4 C1orf116 C1orf21 C1orf53 C1orf94 C22orf15 C22orf42 C2CD2L C2orf80 C3 C3orf52 C3orf70 C5 C5AR1 C6orf141 C7 C7orf57 C8orf48 CA11 CA2 CA4 CA8 CABCOCO1 CABP7 CACHD1 CACNA1B CACNA1C CACNA1F CACNA2D2 CACNA2D3 CACNA2D4 CACNG4 CACNG5 CACNG6 CADPS CALB1 CALB2 CALCB CALCR CALD1 CALHM4 CALHM5 CALHM6 CAMK1D CAMK1G CAMK2N1 CAMK2N2 CAMKK2 CAPN14 CAPN9 CAPSL CARD6 CASQ1 CATSPER2 CAV1 CAV2 CAVIN1 CAVIN3 CBLN1 CBR1 CBR3 CC2D2B CCBE1 CCDC110 CCDC125 CCDC141 CCDC146 CCDC160 CCDC170 CCDC177 CCDC183 CCDC38 CCDC63 CCDC68 CCDC80 CCDC81 CCDC85A CCDC9B CCL2 CCL25 CCL26 CCN1 CCN2 CCNB3 CCND2 CCNO CCPG1 CCR1 CCR10 CCR7 CD109 CD14 CD163 CD177 CD1D CD200R1 CD247 CD274 CD300E CD34 CD3D CD44 CD48 CD52 CD7 CD70 CD80 CD8B CD9 CDA CDCA7L CDH10 CDH11 CDH12 CDH13 CDH23 CDH4 CDH5 CDH6 CDH7 CDH8 CDH9 CDHR1 CDHR2 CDK14 CDK6 CDKN1A CDKN2A CDKN2B CEACAM1 CEACAM19 CEBPZ CEL CELA3B CELF4 CEND1 CEP55 CER1 CERCAM CFAP126 CFAP184 CFAP210 CFAP221 CFAP47 CFAP53 CFAP58 CFAP65 CFAP77 CFAP91 CFAP92 CFAP95 CFAP96 CFC1 CFLAR CFTR CGN CGREF1 CHAD CHCHD4 CHGB CHI3L1 CHL1 CHN2 CHODL CHRDL2 CHST2 CHST3 CHST7 CHST9 CIDEB CIMIP2B CKM CKMT1B CLBA1 CLCNKA CLDN10 CLDN16 CLDN18 CLEC14A CLEC19A CLEC2L CLGN CLN8 CLTRN CLU CLUL1 CLVS1 CMTM5 CNGA4 CNKSR2 CNKSR3 CNMD CNNM1 CNR1 CNTN1 CNTN2 CNTN3 CNTN4 CNTN5 CNTNAP2 CNTNAP3 CNTNAP4 COCH COL11A1 COL11A2 COL12A1 COL13A1 COL17A1 COL18A1 COL19A1 COL1A2 COL21A1 COL23A1 COL25A1 COL2A1 COL3A1 COL4A1 COL4A3 COL4A4 COL5A1 COL5A2 COL6A1 COL6A2 COL6A3 COL8A1 COLEC10 COLEC12 CPAMD8 CPE CPEB1 CPLX1 CPN1 CPT1A CPXM2 CPZ CR2 CRABP1 CRABP2 CRACR2A CRB2 CREB3L3 CREG2 CRHBP CRHR1 CRLF1 CRTAC1 CRYAB CRYBA2 CRYBA4 CRYBB1 CRYGN CRYM CSF1 CSGALNACT1 CSMD1 CSMD3 CSPG4 CSPG5 CSPP1 CSRP1 CST1 CST4 CST6 CTNNA2 CTNNA3 CTSE CTSF CTSH CUBN CUZD1 CX3CL1 CXCL14 CXCL3 CXCL5 CXCL6 CXCR4 CXXC4 CYB5R2 CYFIP2 CYP11A1 CYP26A1 CYP2C8 CYP2J2 CYP2S1 CYP3A5 CYP4A11 CYP4B1 CYP4X1 CYS1 DAB2 DACH1 DACH2 DACT1 DACT2 DAPK2 DAZL DCDC2 DCHS2 DCLK1 DCLK3 DCPH1 DCST2 DCTN5 DCX DDAH1 DDC DDIT4L DEFB1 DENND2C DEPDC7 DEPP1 DEPTOR DGKB DGKK DHDH DHRS2 DHRS3 DIO3 DISP2 DISP3 DKK1 DKK4 DLC1 DLEC1 DLEU7 DLGAP1 DLGAP2 DLK1 DLL1 DLX1 DLX2 DMBX1 DMRTA2 DNAH11 DNAH9 DNAI1 DNAI7 DNAJC15 DNAJC22 DNAJC6 DNM3 DNMT3L DOK3 DOK6 DOK7 DPEP1 DPP4 DPPA3 DPYD DPYS DPYSL4 DPYSL5 DRC10 DRC3 DRC7 DRD4 DRD5 DSCAM DSCAML1 DSEL DTNA DUSP10 DUSP14 DUSP5 DUSP6 DUSP9 DYNLRB2 DYNLT3 DYNLT5 DYRK3 EBF2 EBF4 ECEL1 ECM1 ECM2 ECRG4 EDA2R EDARADD EDIL3 EDN1 EDNRB EFCAB6 EFHB EFHC2 EFHD1 EFNB2 EGF EGFL6 EGFLAM EGFR EGLN3 EGR1 EGR2 EGR3 EHD2 EHD3 EHF EID3 EIF4E1B EIF4E3 ELAPOR1 ELAVL4 ELF3 ELF4 ELFN1 ELMO1 ELN EMID1 EMILIN2 EMILIN3 EML5 EML6 EMP1 EMP3 EMX1 ENC1 ENO2 ENPEP ENPP1 ENPP2 ENTPD3 ENTREP1 ENTREP2 EOMES EPAS1 EPHA2 EPHA6 EPHA7 EPHB2 EPHB3 EPOR EPPK1 EPS8L2 EPS8L3 ERBB4 EREG ERG ERICH2 ERICH5 ERMN ERP27 ERRFI1 ERVH48-1 ERVW-1 ESAM ESRRB ESRRG ETNPPL ETS1 ETV1 ETV4 ETV5 EVA1C EVX1 EXOC3L4 EXPH5 EXTL1 EYA1 EYA2 F10 F11 F12 F13A1 F2 F3 F5 F7 FABP1 FABP3 FABP5 FABP6 FABP7 FADS6 FAM107B FAM110C FAM124A FAM124B FAM131C FAM135B FAM162B FAM171A2 FAM20A FAM222A FAM43A FAM43B FAM78B FAM89A FAR2 FAS FAT4 FBLN2 FBLN7 FBN1 FBN2 FBP1 FBXO24 FBXO32 FBXO43 FCHSD2 FCRL5 FEZ1 FEZF1 FGA FGB FGF1 FGF10 FGF12 FGF14 FGF16 FGF17 FGF18 FGF19 FGF2 FGF20 FGF4 FGF8 FGFBP3 FGG FHAD1 FIBCD1 FILIP1 FILIP1L FJX1 FKBP5 FLACC1 FLNC FLRT3 FLT1 FLVCR2 FMN1 FMNL2 FMO2 FMO5 FMOD FN1 FNDC4 FNDC5 FOS FOSL1 FOSL2 FOXA1 FOXB1 FOXC1 FOXD3 FOXI1 FOXI2 FOXJ1 FOXN4 FOXP2 FOXP4 FOXQ1 FRK FRMD4A FRMD4B FRMPD2 FRMPD3 FRMPD4 FRRS1L FRY FSHR FST FSTL5 FTCD FUT2 FXYD4 FYB2 FZD10 FZD4 FZD5 FZD7 FZD8 G0S2 GABBR2 GABRA1 GABRA2 GABRB2 GABRE GABRP GABRQ GADD45G GAL GALNT14 GALNT18 GALNT4 GALNT5 GAP43 GAPDHS GAPT GAREM2 GARIN1B GAS1 GASK1B GATA3 GATA5 GATM GBA3 GBP4 GC GCKR GCNT3 GCNT4 GDF15 GDNF GDPD2 GDPD3 GDPD5 GFOD1 GFRA1 GFRA3 GHR GHRHR GIPC2 GIPC3 GIPR GJA4 GJB1 GJB4 GJC2 GJC3 GLB1L3 GLI1 GLI3 GLIPR1L1 GLIPR2 GLIS1 GLIS3 GLYATL2 GLYCTK GMPR GNA14 GNAL GNB4 GNG2 GNG3 GNGT2 GOLGA6B GOLGA8H GPA33 GPC3 GPD1 GPD1L GPHA2 GPM6A GPNMB GPR151 GPR155 GPR176 GPR20 GPR3 GPR50 GPR55 GPR78 GPR87 GPRC5B GPSM2 GPX2 GRB14 GREB1L GREM1 GREM2 GRHL1 GRHL3 GRIA1 GRIA3 GRIA4 GRIK2 GRIK3 GRIN2A GRK5 GRP GSAP GSTA1 GSTA2 GSTA3 GSTA4 GSTM3 GSTO1 GSTP1 GSTT2 GUCA1B GUCA2A GUCY1A1 GULP1 GYPE GYS2 H2AP H2BC11 H2BC13 H3C12 H3C8 HABP2 HAPLN1 HAS2 HAS3 HAVCR1 HBE1 HBG2 HCN1 HCN2 HCN4 HDAC9 HECW1 HECW2 HERC6 HES3 HES4 HEY1 HEY2 HGD HHEX HHIP HHIPL1 HHIPL2 HHLA1 HID1 HLA-B HLA-DOA HLA-DRB1 HMGCLL1 HMGCS2 HMOX1 HNF1A HNF1B HNF4A HOATZ HP HPD HPDL HPGD HPN HPX HRC HRK HS3ST1 HS3ST2 HS3ST3A1 HS3ST5 HS6ST3 HSBP1L1 HSPA12B HSPB8 HSPG2 HTR1B HTR1D HTR1E HTR3A HTR5A HTR7 HYAL1 ICAM4 ID3 ID4 IDO1 IDUA IER3 IER5L IFI16 IFI35 IFIT1 IFITM1 IFITM10 IGF1 IGF2 IGFBP3 IGFBP5 IGFBP6 IGFBP7 IGFBPL1 IGFL3 IGSF1 IGSF10 IGSF11 IGSF21 IGSF22 IGSF9 IHH IL12A IL12RB2 IL15 IL18 IL18R1 IL1R1 IL32 IL33 IL33R IL6 IL6R IL6ST IL7R INHBE INKA2 INMT INPP1 INPP4B INPP5D INSYN1 INSYN2B IPCEF1 IQCH IQCN IQGAP2 IQSEC3 IRF4 IRF5 IRS4 IRX1 IRX2 IRX3 IRX5 ISL1 ISX ITGA1 ITGA11 ITGA2 ITGA5 ITGA6 ITGA8 ITGA9 ITGAM ITGB3 ITGB7 ITGB8 ITIH5 ITLN1 ITLN2 ITPRID1 IZUMO1 JAG1 JAG2 JAK2 JAKMIP1 JAM2 JHY JUN KANK4 KBTBD8 KCND2 KCNF1 KCNG1 KCNG3 KCNH1 KCNH5 KCNH6 KCNJ10 KCNJ13 KCNJ15 KCNJ16 KCNJ5 KCNJ8 KCNK1 KCNK10 KCNK12 KCNK13 KCNK17 KCNK5 KCNMA1 KCNN2 KCNQ4 KCNQ5 KCNV1 KCP KCTD12 KDR KHK KIAA0319 KIAA0825 KIAA1217 KIAA1614 KIF12 KIF14 KIF19 KIF1A KIF26B KIF5A KIF9 KITLG KL KLF1 KLF12 KLF4 KLF5 KLF7 KLF9 KLHL14 KLHL18 KLHL29 KLK11 KLK5 KLK6 KLKB1 KREMEN2 KRT19 KRT222 KRT7 KRTDAP KYNU L1CAM L1TD1 LAMA2 LAMA4 LAMB1 LAMB3 LAPTM5 LBH LCK LCN15 LCNL1 LCP1 LCTL LDLRAD4 LEF1 LEFTY1 LEFTY2 LFNG LGALS12 LGALS2 LGALS3 LGALS4 LGI1 LGI2 LGR5 LGR6 LHFPL6 LHX1 LHX4 LHX6 LIFR LIMCH1 LIPC LIPH LIX1L LMBRD2 LMCD1 LMNTD1 LMO3 LMO7 LMX1B LNX1 LOX LOXL1 LOXL4 LPAR1 LPAR4 LPAR6 LRAT LRCH2 LRIT3 LRMDA LRP11 LRP1B LRP2 LRP8 LRRC17 LRRC32 LRRC4 LRRC43 LRRC4B LRRC55 LRRC56 LRRC7 LRRIQ1 LRRK1 LRRK2 LRRN1 LRRN3 LRRN4 LRRTM1 LRRTM4 LUM LURAP1L LUZP2 LY6E LY6H LYL1 LYNX1 LYPD1 LYPD2 LYPD6 LYPD6B LYPLA1 LYRM9 MACROD1 MAF MAFF MAGEH1 MAMDC2 MAML2 MAN1A1 MAN1C1 MAP1A MAP1LC3C MAP2 MAP3K13 MAP3K15 MAP6 MAPK10 MAPK11 MAPT MARCHF1 MARCHF4 MATN3 MB MBNL1 MBNL2 MBOAT1 MCF2 MCF2L2 MCHR1 MCUB MDGA2 ME3 MECOM MED12L MEF2C MEGF11 MEIS1 MEIS2 MESP2 METRN METTL24 METTL27 MEX3B MFAP4 MFAP5 MFHAS1 MFSD6 MGARP MGAT4C MICAL1 MICAL2 MICB MID2 MITF MKRN2OS MKX MLLT11 MLNR MLPH MLXIPL MLYCD MME MMP19 MMP2 MMP23B MMP25 MMP9 MMRN2 MN1 MOBP MOGAT3 MOK MORC4 MORN5 MPP1 MPP7 MPZL2 MR1 MRAP2 MRC2 MSC MSMB MSR1 MSRB3 MSX2 MT1E MT1G MT1H MT2A MTARC1 MTMR11 MTNR1A MTNR1B MTTP MUC1 MUC12 MUC19 MUC6 MX1 MXD1 MXRA8 MYC MYCT1 MYH14 MYH2 MYL11 MYL3 MYL7 MYL9 MYLK3 MYO10 MYO16 MYO3B MYO9A MYOCD MYOF MYOZ1 MYOZ3 MYRIP MYSM1 MYT1 N4BP2L1 NAALAD2 NALCN NANOG NANOGP8 NANOS1 NAP1L3 NATD1 NBPF10 NCAM1 NCCRP1 NCEH1 NCKAP1L NCR3LG1 NDNF NDRG1 NDRG4 NDUFAF7 NEB NECAB1 NEDD4L NEDD9 NEFL NEFM NEGR1 NES NEU4 NEXMIF NFAM1 NFASC NFATC2 NFIA NFKBIZ NGF NGFR NHEJ1 NHERF4 NHS NHSL1 NIBAN1 NID1 NIN NKX1-2 NKX2-2 NKX2-3 NLK NLRP12 NME9 NMRK2 NMU NODAL NOG NOS1 NOS2 NOSTRIN NOTCH2 NOTUM NOVA2 NOX4 NPAS2 NPAS3 NPC1L1 NPFFR2 NPNT NPR1 NPR3 NPTX1 NPTXR NPW NPY NQO1 NR0B1 NR1H4 NR2F2 NR3C1 NRG1 NRG2 NRG3 NRG4 NRGN NRK NRL NRN1 NRP1 NRP2 NRXN1 NRXN3 NSMCE3 NT5M NTN1 NTN4 NTN5 NTRK3 NTS NUDT10 NUDT4 NXPH2 NXPH3 NXPH4 OAF OAZ3 OCA2 OLFM1 OLFML1 OLFML2A OLIG3 OLR1 OPCML OPLAH OPRK1 OPRL1 OR51B4 OR51B5 OR51Q1 OR52A1 OSBPL5 OSGIN1 OSMR OTOF OTOGL OTX1 OVCH2 OVGP1 OVOL1 OXGR1 OXTR P2RX2 P2RX5 P2RX6 P4HA1 PABIR3 PAH PALM2AKAP2 PALM3 PALMD PAMR1 PAPLN PAPSS2 PAQR5 PAQR9 PARM1 PARP16 PARVB PAX6 PCDH10 PCDH11X PCDH15 PCDH8 PCDHGB2 PCDHGC4 PCOLCE2 PCP4L1 PCSK1 PCSK2 PCSK9 PDE10A PDE11A PDE4B PDE6G PDF PDGFA PDGFRA PDK4 PDPN PDZD4 PDZD7 PDZK1 PDZRN3 PDZRN4 PENK PEX5L PGC PGCKA1 PGF PGPEP1 PHLDA1 PHLDA2 PHLDA3 PID1 PIERCE2 PIEZO2 PIK3R5 PIK3R6 PIM2 PIP4K2A PIPOX PITPNM1 PITPNM2 PITX1 PITX2 PKDCC PKM PLA1A PLA2G10 PLA2G12B PLA2G2A PLA2G4C PLAAT3 PLAAT4 PLAC9 PLAT PLAU PLCE1 PLCXD3 PLEK2 PLEKHA7 PLEKHG1 PLG PLIN5 PLK2 PLP2 PLPP1 PLPP3 PLPP4 PLPP5 PLPP7 PLPPR1 PLPPR4 PLPPR5 PLSCR4 PLXNA4 PLXNC1 PMAIP1 PMEL PMFBP1 PNCK PNLIPRP2 PNMA2 PNMA3 PNMA8B PODXL POLR3G POM121L2 POMC PORCN POSTN POU2AF1 POU2F3 POU4F3 POU5F1 POU5F1B PPIL6 PPM1L PPP1R16B PPP1R17 PPP1R1B PPP1R21 PPP1R3F PPP1R42 PPP2R2B PPP2R2C PRAG1 PRCD PRDM1 PRDM14 PRDM16 PRELP PREX1 PRKCB PRKN PRLR PRNP PROC PRODH PRODH2 PROK2 PROM1 PROZ PRR15 PRR29 PRR5-ARHGAP8 PRSS12 PRSS22 PRSS23 PRSS50 PSD2 PSD4 PSKH2 PSTPIP2 PTAR1 PTCHD4 PTGDS PTGER4 PTGES3L PTGFR PTGR3 PTGS1 PTH1R PTK2B PTPN13 PTPN5 PTPRB PTPRN PTPRO PTPRT PTPRZ1 PVR PWWP3B PYY RAB11FIP3 RAB15 RAB26 RAB37 RAB3B RAB6B RADIL RAMP1 RAPGEF4 RARB RARRES2 RASA4 RASD1 RASD2 RASGRF2 RASGRP1 RASL10A RASSF10 RASSF2 RASSF4 RASSF6 RBBP8NL RBFOX1 RBM20 RBMS3 RBP4 RCAN1 REEP1 RELN RET RFPL2 RFTN1 RFTN2 RFX6 RGCC RGL1 RGN RGS16 RGS17 RGS2 RGS20 RGS5 RGS6 RGS8 RGS9 RHBG RHOH RIBC2 RIMBP2 RIMKLA RIN2 RIPOR2 RIPPLY1 RIT2 RNASE1 RND2 RND3 RNF128 RNF144B RNF183 RNF212 ROBO2 ROR1 RORA RORB RPRM RPS6KL1 RRM2 RSPH1 RSPH14 RSPH4A RSPO3 RTL1 RTL4 RTL5 RTL9 RTN4RL1 RTP1 RUFY1 RUMY1 RUNDC3B RUNX1 RUNX1T1 RXRG RYR2 S100A10 S100A11 S100A13 S100A14 S100A4 S100A6 S100Z S1PR5 SALL3 SAMD11 SAMD15 SAMD3 SAMD4A SAMD5 SAMHD1 SAMSN1 SARDH SARM1 SASH1 SAXO2 SBSPON SCD5 SCG2 SCG3 SCGB3A2 SCHIP1 SCIN SCN1A SCN3B SCN7A SCN9A SCNN1D SCNN1G SCUBE1 SDC3 SDK2 SDR16C5 SEC14L2 SELL SEMA3C SEMA3D SEMA3E SEMA3F SEMA3G SEMA4A SEMA5B SEMA6A SEMA6B SEMG1 SERHL2 SERPINA11 SERPINB4 SERPINB5 SERPINB9 SERPINE1 SERPINE2 SERPINF2 SERPINI1 SERTAD4 SERTM2 SETBP1 SEZ6 SEZ6L SFN SFRP2 SFRP5 SFXN3 SGCA SGK1 SGMS2 SGPP2 SH2D3C SH2D6 SH3RF2 SHANK1 SHB SHC3 SHD SHE SHISA2 SHISA3 SHISA6 SHISA9 SHISAL1 SHISAL2A SHISAL2B SHROOM4 SIAH2 SIK1 SIPA1L2 SIX3 SKAP1 SLC13A2 SLC13A4 SLC13A5 SLC16A10 SLC16A12 SLC16A4 SLC17A1 SLC17A5 SLC17A7 SLC17A8 SLC17A9 SLC18A2 SLC19A3 SLC1A1 SLC1A2 SLC1A3 SLC1A4 SLC22A2 SLC23A1 SLC24A2 SLC25A12 SLC25A16 SLC25A18 SLC25A30 SLC25A44 SLC25A48 SLC27A2 SLC28A2 SLC2A14 SLC2A9 SLC34A2 SLC35F3 SLC35G2 SLC36A2 SLC38A11 SLC38A3 SLC38A4 SLC38A5 SLC39A2 SLC39A4 SLC39A5 SLC39A8 SLC40A1 SLC41A2 SLC44A4 SLC45A1 SLC46A1 SLC46A3 SLC47A1 SLC4A11 SLC4A4 SLC4A8 SLC52A1 SLC5A9 SLC6A1 SLC6A16 SLC6A19 SLC6A2 SLC6A4 SLC6A8 SLC7A11 SLC7A14 SLC7A2 SLC7A7 SLC8A2 SLC8A3 SLC9A3 SLC9A9 SLCO1C1 SLCO2A1 SLCO2B1 SLCO3A1 SLCO5A1 SLIT2 SLIT3 SLITRK2 SLITRK3 SLITRK5 SLITRK6 SMAD3 SMAD6 SMAD9 SMARCA2 SMIM17 SMIM24 SMLR1 SMOC1 SMOC2 SMPD2 SMPX SNAI3 SNAP91 SNED1 SOAT2 SOCS3 SOCS4 SOD3 SORBS2 SORCS1 SORCS2 SORCS3 SOSTDC1 SOWAHB SOX10 SOX11 SOX14 SOX15 SOX18 SOX2 SOX21 SOX3 SOX5 SOX9 SP5 SP6 SP8 SPAG17 SPAG6 SPAG8 SPARC SPARCL1 SPATA17 SPATA18 SPHK1 SPINK4 SPOCK1 SPOCK2 SPOCK3 SPON1 SPON2 SPP1 SPRY4 SPSB2 SPTB SPTLC3 SPX SRARP SRGAP1 SRGAP3 SSH2 SSPN SSTR1 SSTR5 SSUH2 ST14 ST3GAL1 ST3GAL4 ST3GAL5 ST6GALNAC2 ST8SIA1 STAC STARD9 STAT3 STAT4 STC1 STC2 STEAP1 STK31 STMN2 STOM STOX2 STRA6 STXBP6 SULF1 SULF2 SUSD2 SUSD3 SUSD4 SUSD5 SV2B SYNDIG1 SYNDIG1L SYNE3 SYNM SYP SYPL2 SYT10 SYT13 SYT2 SYT4 SYT6 SYTL2 SYTL3 SYTL5 TAC1 TAC3 TAC4 TACR1 TACR3 TAFA2 TAFA3 TAFA4 TAGLN TAGLN2 TAGLN3 TAL2 TANC1 TAP1 TBC1D26 TBR1 TBX20 TBX22 TBX3 TBXAS1 TBXT TCEA1 TCEA3 TCF19 TCF24 TCIM TCL1B TCP11L1 TDO2 TEK TEKT2 TENM4 TENT5A TESC TFAP2E TFCP2L1 TFEB TFF1 TFPI TFPI2 TGFB2 TGFB3 TGIF1 THBD THBS1 THBS2 THBS4 THRB THSD1 TIE1 TIMP4 TLE6 TM4SF1 TM4SF18 TMED5 TMEFF2 TMEM100 TMEM114 TMEM132C TMEM134 TMEM139 TMEM150B TMEM200B TMEM200C TMEM217 TMEM225B TMEM229A TMEM255B TMEM266 TMEM38B TMEM54 TMEM64 TMEM86A TMEM88 TMIE TMPRSS13 TMPRSS15 TMPRSS6 TMPRSS9 TMSB4X TMT1B TNC TNFRSF10A TNFRSF10C TNFRSF11A TNFRSF11B TNFRSF13C TNFRSF18 TNFRSF19 TNFRSF8 TNFSF11 TNKS2 TNMD TNNC1 TNNT2 TNP1 TNR TNRC6A TNS3 TNS4 TNXB TOGARAM2 TOR4A TOX TP53INP2 TP53TG5 TP73 TPK1 TPM1 TPPP2 TPPP3 TRABD2B TRAF1 TRAK2 TRDN TRH TRHDE TRIM2 TRIM22 TRIM54 TRIM6 TRIML2 TRMT44 TRPA1 TRPC5 TRPC6 TRPV2 TSHR TSHZ1 TSHZ3 TSNAXIP1 TSPAN8 TSPEAR TSPOAP1 TST TTBK1 TTC29 TTC3 TTC34 TTC39C TTC6 TTC9 TTLL11 TTN TTR TTYH1 TUBA1A TUBB2A TUBB3 TUBB4A TUBB6 TULP1 TWIST2 TXNDC12 TXNIP UAP1L1 UBASH3B UFSP1 UMODL1 UNC13C UNC5A UNC5C UNC79 UNC80 UNC93A UPB1 UPK1B UPK3A UPK3B USH1C USP50 VASN VAT1L VAX1 VCAM1 VCAN VEGFC VENTX VGF VGLL3 VIL1 VIM VIPR2 VLDLR VPS37D VRTN VSIG2 VSNL1 VSTM2B VSTM2L VTN VWA5A VWA5B1 VWF WASL WDHD1 WDR49 WDR86 WFDC1 WFIKKN1 WFIKKN2 WIF1 WLS WNK4 WNT11 WNT2B WNT3 WNT5A WNT5B WNT8A WSCD1 WSCD2 WT1 YPEL2 ZAP70 ZBTB16 ZBTB7C ZCCHC12 ZCCHC3 ZDHHC11 ZEB1 ZFPM1 ZFPM2 ZFYVE28 ZHX3 ZMYND12 ZNF157 ZNF280A ZNF33B ZNF385B ZNF525 ZNF600 ZNF703 ZNF860 ZSCAN1
